Paper: PMC8460789
Gene lists read by software from the paper's tables and supplementary files (Rummagene). Names were converted to human gene symbols, whatever the organism studied; row order is not kept.

Column: 41398_2021_1616_MOESM1_ESM.docx-0-Gene_Name
Caption: than two-fold increased expression. The rationale for choosing these other gene-sets is as follows: (**1**)  Supplementary Information
Genes (293): ABCA9, ADAM17, ADAP2, ADGRE1, ADORA3, ADRB2, AIF1, AIM2, ALOX5AP, ANG, APBB1IP, ARHGAP17, ARHGAP30, ARHGDIB, ATF3, B4GALT1, BANK1, BASP1, BIN2, BLNK, BLVRB, BMP2K, BST2, C1QA, C1QB, C1QC, C3AR1, C4A, C4B, C5AR1, CCDC88B, CCL15, CCL18, CCL23, CCL24, CCL3, CCL3L1, CCL4, CCL4L2, CCL8, CCR5, CD14, CD163, CD180, CD300A, CD300LD, CD302, CD33, CD36, CD37, CD52, CD53, CD68, CD74, CD84, CD86, CEBPA, CFH, CFP, CLEC10A, CLEC4A, CLEC4C, CLEC4M, CLEC5A, CLEC6A, CMTM6, COL27A1, CPA3, CRYBB1, CSF1R, CSF3R, CTC1, CTSC, CTSH, CTSS, CX3CR1, CYBA, CYBB, CYSLTR1, CYTH4, DAB2, DHRS3, DNASE2, DOCK2, DOCK8, DSE, EDEM1, ELK3, EMP3, ENTPD1, F11R, F13A1, FAM111A, FCER1G, FCGR1A, FCGR2A, FCGR2B, FCGR2C, FCRL2, FCRL3, FERMT3, FES, FGD2, FLI1, FMNL1, FMNL3, FOLR2, GAL3ST4, GBP3, GCNT1, GMFG, GMIP, GNA15, GNGT2, GOLM1, GPR183, GPR34, GPSM3, GPX3, GRAP, GRAPL, GSDMD, GUSB, HACD4, HAVCR2, HCK, HCLS1, HHEX, HK2, HLA-DQB1, HLA-DQB2, HPGD, HPGDS, IFI27L2, IFI30, IGF1, IGFBP4, IL10RA, IL10RB, IL16, IL21R, IL6R, IRF5, IRF8, ITGAM, ITGB2, ITGB5, ITPR2, KCNK6, LAIR1, LAPTM5, LAT2, LCP1, LCP2, LGALS13, LGALS14, LGALS16, LGALS3BP, LHFPL2, LIMD2, LIPA, LPAR6, LPCAT2, LRRC3, LSP1, LST1, LTC4S, LY86, LYL1, LYN, LYVE1, LYZ, MAF, MAFB, MAN1C1, MAN2B1, MLXIPL, MMP9, MNDA, MPEG1, MRC1, MS4A6A, MS4A6E, MS4A7, MYLIP, MYO1F, NAGPA, NCF1, NCF2, NCKAP1L, NRROS, OLFML3, P2RX7, P2RY12, P2RY13, P2RY6, PAG1, PALD1, PDE3B, PF4, PIK3CG, PLA2G15, PLEK, PLEKHO1, PLOD3, PLXNB2, PNP, PPCDC, PPFIA4, PPP1R18, PRCP, PRKCD, PRMT2IP, PROS1, PSMB8, PTAFR, PTGS1, PTPN18, PTPN6, PTPRC, PYCARD, RAB3IL1, RAC2, RASAL3, RCSD1, RGS10, RGS19, RGS9, RNASE4, RNASEL, RNASET2, RPS6KA1, RUNX1, SALL1, SALL3, SAMSN1, SELPLG, SEMA4D, SFT2D2, SH2B3, SIGLEC6, SIPA1, SLA, SLC11A1, SLC15A3, SLC16A6, SLC29A3, SLC2A5, SLC7A8, SLC9A9, SLCO2B1, SLFN12, SLFN12L, SLFN13, SMAGP, SNX18, SPI1, STAB1, STARD8, STING1, STK17B, SULT1A1, SUSD3, SYNGR2, TAC1, TBXAS1, TCIRG1, TCN2, TGFBI, TGFBR1, TGFBR2, TIFAB, TIPE2, TLR7, TM6SF1, TMEM106A, TMEM119, TMEM176A, TMEM37, TMEM86A, TNFAIP8, TNFRSF1A, TREM2, TRIM5, TSPAN14, TXNIP, TYROBP, UNC93B1, VASP, VAV1, WAS, ZFHX3, ZFP36

Column: 41398_2021_1616_MOESM1_ESM.docx-1-Gene_Name
Caption: than two-fold increased expression. The rationale for choosing these other gene-sets is as follows: (**1**)  Supplementary Information
Genes (372): AAK1, ABHD8, ABTB3, ACHE, ADAM23, ADARB1, ADARB2, ADCY1, ADCYAP1, ADD2, AMIGO2, ANKRD34B, ANO1, ARHGAP20, ARHGAP44, ARHGEF17, ARHGEF4, ARL4C, ARX, ASIC4, ASPNAT, ATCAY, ATP1A3, ATP2B2, ATP6V1G2, B3GALT2, B4GALT6, BAIAP3, BCL11B, BCL2L15, BEND6, BEX1, BEX2, C11orf87, C1QTNF4, CABP1, CACNA1A, CACNA1B, CACNA1E, CACNA1G, CACNA2D1, CACNA2D2, CACNB3, CADM3, CADPS2, CALB2, CALN1, CALY, CAMK1D, CAMK2A, CAMK2B, CAMK2N2, CARTPT, CBLN2, CD44, CDK5R1, CDS1, CHAT, CHD5, CHGA, CHGB, CHL1, CHRM2, CHRNA3, CHRNB4, CIB2, CKMT1A, CKMT1B, CLEC2L, CLIP4, CLSTN3, CNR1, CNTNAP1, CNTNAP2, CORO2A, CPLX1, CPLX3, CRH, CRMP1, CX3CL1, CXXC4, CYGB, CYTIP, DACH1, DCAF12L2, DGKK, DGKQ, DIRAS1, DISP2, DLG4, DLK1, DLX1, DLX6, DMTN, DMXL2, DNAJC27, DNM1, DPP6, DSCAM, DYNC1I1, DYNC2H1, DZANK1, ECEL1, EEF1A2, EGFR, ELAVL2, ELFN1, ELMOD1, ENO2, ERBB4, ERC2, EVL, FAT2, FIBCD1, FOXP2, FXYD6, FZD1, GABRA1, GABRB3, GABRG2, GAD1, GAD2, GADD45A, GATA3, GLRA1, GNAL, GNAZ, GNG2, GNG8, GPR151, GPR162, GPR26, GPRASP2, GRIK1, GRIN1, GRIN2A, GRIN2B, GRIN2C, GRM1, HAP1, HAPLN4, HECW1, HOPX, HPCA, HS3ST4, HS6ST2, HSPA12A, HTR2C, HTR3A, IPCEF1, IQSEC3, IRX1, IRX2, ISL1, KCNAB2, KCNC1, KCNC3, KCNG4, KCNIP1, KCNJ12, KCNK2, KCNK3, KCNMA1, KCNQ2, KCTD8, KIFC2, KIT, KLC2, KLHDC8B, KLHL1, L1CAM, LGI2, LHX1, LHX6, LHX8, LINGO1, LMTK3, LONRF2, LRFN5, LRRC3B, LRRC55, LRRTM3, LY6H, LYNX1, LYPD1, MADD, MAPK10, MAPK8, MAPK8IP2, MATK, MCTP1, MEGF11, MEIS2, MTUS2, MYT1L, NALCN, NALF1, NAP1L2, NCS1, NDNF, NEFH, NETO2, NEUROD1, NGFR, NME7, NMNAT2, NOS1AP, NPPA, NPTX1, NPTXR, NPY, NR4A2, NRGN, NRIP3, NRSN2, NTRK1, NXPH1, NXPH3, OGFOD1, PDE11A, PDE1A, PDE1B, PDYN, PGM2L1, PHYHIP, PKIA, PLCXD2, PLD5, PLEKHA6, PLK5, PLXNA4, PMCH, PNCK, PNOC, PODXL2, POU2F2, POU4F1, POU6F2, PPP1R1B, PRKAR1B, PROX1, PRRT2, PRUNE2, PSD, PTPN5, PTPRT, PVALB, RAB3C, RALYL, RAPH1, RASGEF1A, RASGRF1, RBFOX1, RBFOX3, RBMS3, REEP2, RELN, RESP18, RGS17, RGS8, RIMS1, RIMS3, RIT2, RNF157, ROBO2, ROBO3, RPH3A, RPRM, RSPO3, RUSC1, RYR2, SACS, SAMD14, SCG2, SCN1A, SCN1B, SCN2B, SCN3A, SCN8A, SCN9A, SCRT1, SCUBE1, SEMA3E, SEMA6B, SERPINI1, SH3BGR, SH3BP1, SIPA1L1, SIX3, SLC10A4, SLC12A5, SLC17A6, SLC17A8, SLC18A3, SLC24A3, SLC32A1, SLC35D3, SLC4A10, SLC4A3, SLC4A8, SLC5A7, SLC6A17, SLC7A14, SLIT2, SLITRK4, SNAP91, SNCB, SNPH, SOX11, SPHKAP, SPTB, SPTBN4, SRRM3, SST, SSTR2, ST8SIA3, STEAP2, STX1B, SULT4A1, SUSD4, SYN1, SYN2, SYNGR3, SYNPR, SYP, SYT13, SYT2, SYT4, SYT6, TAC3, TACR1, TBC1D24, TCEAL3, TCEAL5, TCEAL6, TENM1, TENM2, TENM3, TEX15, THY1, TMEM130, TMEM132E, TMEM163, TMEM179, TMEM59L, TMEM91, TRO, TSPAN18, UBE2QL1, UFSP1, UGCG, UNC13A, UNC80, UNCX, USP29, VAMP1, VAT1L, VAV2, VGF, VIP, VSNL1, VSTM2L, WDR6, WIF1, WNT5A, YPEL4, ZCCHC12, ZCCHC18, ZDBF2, ZFHX2, ZNF23, ZNF536
